Paper: PMC10119112
Source: Rummagene, which extracts columns of genes from supplementary tables. Genes are given as human symbols even where the study used another organism, and not in the table's order.

Column: 41467_2023_37831_MOESM4_ESM.xlsx-Figure1a-Unnamed_1
Genes (8): GRIP1, IRF4, KLF4, NR3C1, PPARG, RELA, RXRA, STAT6
